Gene lists read by software from the paper's tables and supplementary files (Rummagene). Names were converted to human gene symbols, whatever the organism studied; row order is not kept.

Genes (8): CD19, CD276, CD72, CRLF2, FLT3, IL3RA, MSLN, NOTCH1
Column: cdr-8-23.nxml-Table_4-Target

Paper: PMC12159603
